Paper: PMC4944933
Source: Rummagene, which extracts columns of genes from supplementary tables. Genes are given as human symbols even where the study used another organism, and not in the table's order.

Column: pone.0157891.s001.xlsx-Sheet1-Unnamed_1
Caption: Multivariate SVM classification analysis [20, 25] was performed on the full dataset (**S1 Table**)  MRI Parameters from OI and Control Skin Biopsies.(XLSX)  Click here for additional data file
Genes (12): C2, C3, C4A, C5, C6, C7, C9, COL1A1, CRTAP, IFITM5, P3H1, PPIB
